Paper: PMC11210223
Gene lists read by software from the paper's tables and supplementary files (Rummagene). Names were converted to human gene symbols, whatever the organism studied; row order is not kept.

Column: aging-16-205906-s002.xlsx-HCT116-Unnamed_6
Genes (276): ABCC2, ABHD10, ACSL5, ACTG1, ACTN4, ADAM9, ADORA2B, AHDC1, AHNAK, AKAP12, AMN1, ANGPT2, ANKRD10, ANXA11, ANXA2, ANXA3, AP2S1, APOLD1, AREG, ARF6, ARHGAP12, ARHGAP18, ARHGAP29, ARHGDIA, ARID1A, ASB7, ASPH, ATP9A, AZIN1, BAHCC1, BAIAP2, BCAR3, BCL2L1, BCL9L, BCOR, BFSP1, BHLHE40, BRD2, BTC, C11orf68, C1QTNF6, C6orf132, C9orf50, CAB39, CAPN2, CAPNS1, CASP10, CAV2, CCND1, CD109, CDC20, CDC25B, CDC42BPG, CDC42EP4, CDCP1, CLDN4, CLDND1, CMTM7, CORO1A, COX20, CSNK1A1, CTNND1, CUEDC1, CYB5B, CYP24A1, CYTH4, DAGLB, DBNDD1, DBP, DCBLD2, DDIT4, DDR1, DKK1, DNMBP, DPY19L1, DST, DUSP5, DYNLT1, EEF1A1, EGFR, EHF, ELF3, ENO1, EPHA2, EPS8, EREG, ERF, ERRFI1, ESYT2, F2RL1, FAM222B, FAM3C, FAT1, FGD6, FKBP2, FOSL1, GADD45B, GAPDH, GJC1, GNAI1, GPR15, GPRC5A, GSDMC, H1-2, H2AC11, H2AC17, H2AC19, H2BC21, H2BC5, H3-3B, H3C2, HAS3, HDGF, HMGA1, HMGA2, HNRNPF, HOOK2, HOXB1, HS3ST1, ID1, ID3, IER2, IER3, INF2, IPO7, IRAG1, IRF2BPL, IRS1, IRS2, ITGA3, ITGB4, ITPKC, ITPRID2, JADE2, JARID2, JUP, KCMF1, KCTD1, KIF2C, KITLG, KRABD4, KRR1, KRT19, KRT23, KRT39, KRT8, KRT80, LAMA5, LDHAL6B, LDLR, LEKR1, LGALS3, LIF, LIMA1, LMNA, LTBP4, LVRN, MALL, MBNL2, MCTS2, MET, MIDN, MKNK2, MMP20, MNT, MPRIP, MROH6, MRPL45, MRPS22, MSRB3, MTAP, MTFP1, MTUS1, MYC, MYEOV, MYOF, NECTIN3, NFAT5, NHSL3, NMBR, NR4A2, NSMCE2, NT5C, NTSR1, NXN, NYAP2, ODAD2, ONECUT3, OR4D9, PALLD, PARD6B, PCDH7, PDE4B, PDP1, PER1, PFKP, PHLDA1, PIP4K2A, PITPNC1, PLAU, PLEC, POLD4, POU5F1B, PPP3CA, PRF1, PRKACB, PROSER2, PTMA, PTPN1, PXN, RAD23B, RCC1, RHOF, RNF141, RPE65, S100A2, SACK1C, SBNO2, SCG2, SCNN1A, SEPTIN9, SERP2, SFN, SFR1, SHC1, SIN3A, SLC16A3, SLC16A5, SLC38A2, SLC45A1, SLC4A3, SLC50A1, SMAD3, SMG9, SMURF2, SOCS3, SOCS6, SP1, SPAG9, SPEN, SPRY4, SREBF1, SSH1, STK39, STK40, SUN1, SUSD2, TCF7L2, TEX44, TGIF1, THOC6, THSD4, TMEM17, TNFSF18, TNRC18, TOP1, TRIB1, TRIM47, TRIOBP, TRNP1, TXNRD1, UBC, UTRN, VEZF1, VMP1, VPS37B, VTI1A, WNT16, WWTR1, ZBED2, ZBTB20, ZBTB5, ZBTB7B, ZFP36, ZFP36L1, ZNF217

Column: aging-16-205906-s002.xlsx-HT29-Unnamed_6
Genes (686): ABCC3, ABHD11, ABHD16B, ABHD2, ABLIM1, ABLIM3, ABR, ABTB2, ACAA2, ACSL5, ACTB, ACTG1, ACTN4, ADAP1, ADGRF1, ADGRG1, ADRB1, AGAP1, AGO2, AGRN, AHDC1, AHNAK, AIFM3, AJUBA, AKAP13, AKR7L, AKT1S1, ALDH3B1, ALPK3, AMOTL2, ANKRD10, ANKRD13D, ANKRD40, ANO1, ANXA11, ANXA2, ANXA2R, ANXA3, ANXA4, AP5Z1, AQP2, ARHGAP12, ARHGAP23, ARHGAP26, ARHGEF10L, ARHGEF16, ARHGEF2, ARMC7, ARRDC1, ASAP2, ASB7, ASPRV1, ATAD2, ATN1, ATP9A, ATXN1, AXIN1, AXIN2, AZIN1, B4GALNT3, B4GALT5, BAIAP2, BAIAP2L1, BARX2, BAZ2A, BCAR1, BCAR3, BCAS1, BCL2L1, BCL2L14, BCL3, BCL9L, BDH1, BFSP1, BHLHE41, BICRA, BIN1, BLCAP, BMF, BMP4, BRD2, BRI3, BTBD16, BTBD19, BTC, BTG2, C11orf91, C15orf62, C19orf33, C1orf116, C22orf31, C6orf132, C9orf50, CA12, CALB2, CALML3, CARD10, CASP8, CASZ1, CCDC34, CCDC88C, CCDC9B, CCNL1, CCR7, CD151, CD82, CD9, CDC25B, CDC42BPG, CDC42EP1, CDC42EP4, CDH1, CDKN1B, CDON, CEACAM6, CEBPA, CELA3B, CFL1, CGN, CHKA, CHMP4B, CHRAC1, CIZ1, CLDN3, CLDN4, CLIP4, CLMN, CLPTM1L, CMIP, CNOT12, COMT, CRABP2, CREB3L1, CRIP1, CRIP2, CRYBG2, CSNK1D, CSPG4, CTBP2, CTDSP1, CTNND1, CTSZ, CTTNBP2NL, CUEDC1, CXXC5, CYP1B1, CYP2S1, CYP2W1, DAGLA, DAP, DDIT4, DDR1, DEDD2, DEGS2, DENND2D, DENND3, DGKH, DGUOK, DHRS3, DHX15, DMBX1, DNAJB1, DNAJB8, DUSP1, DUSP6, DUSP8, DYNLRB1, ECE1, EDN1, EEF1A1, EEIG1, EFHD2, EFNA1, EFNA5, EFNB1, EGFR, EHD4, EHF, EIF6, ELF3, ENC1, ENTREP2, EPB41L1, EPCAM, EPHA2, EPHB4, EPS8, EPS8L1, EPS8L2, ERF, ERGIC1, ERMP1, ERRFI1, ESAM, ESRP2, ESYT2, ETFB, ETS2, ETV4, EXT1, EZR, FAAP20, FADD, FAM89B, FANCE, FBRSL1, FBXO32, FBXW10B, FFAR4, FGF3, FGF9, FKBP2, FLNB, FNDC3B, FOS, FOSB, FOSL1, FOSL2, FOXA1, FOXQ1, FRY, FTH1, FUT4, GABRP, GALE, GAPDH, GATA6, GATD1, GCNT3, GJA3, GLIS2, GNAI2, GPR37L1, GPRC5A, GPRC5C, GRAMD1B, GRB7, GRHL2, GSE1, GSN, GTF2IRD1, GTF3A, GTPBP1, GUK1, H2AC19, H2AJ, H2AX, H2BC5, H3C10, HCAR1, HDAC7, HDGF, HES1, HNF1B, HNRNPA2B1, HNRNPF, HOXA10, HOXA13, HOXA3, HOXA6, HOXB1, HOXB3, HOXB5, HOXB9, HPCAL1, HS1BP3, HSPA1B, HSPG2, ID1, ID2, IDH2, IER2, IER5, IFFO2, IFNGR1, IGF2BP3, IGFBP3, IGLL1, IL4R, ILK, INAVA, INCENP, INF2, ING1, IRF1, IRF7, IRS1, ISG20, ITGA3, ITGA6, ITGB1, ITGB6, ITGB8, ITPKC, JADE2, JUNB, JUP, KCMF1, KCNC3, KDM6B, KLF10, KLF16, KLF5, KLF6, KLK6, KPNA7, KRABD4, KRT18, KRT19, KRT20, KRT80, KRT81, LAMA5, LAMB3, LAPTM4A, LATS2, LCN2, LDHAL6B, LDLR, LEFTY1, LEKR1, LENG9, LFNG, LGALS3, LGALS3BP, LGALS4, LIF, LIMA1, LIPH, LMNA, LMOD3, LNX2, LPIN2, LRATD2, LRP5, LRRC43, LTBP4, LYZ, LZTS2, MACF1, MAFF, MAFK, MAL2, MALL, MAML3, MAP2K3, MAP3K8, MATCAP2, MBNL2, MCF2L, MCFD2, MCL1, MED15, MEDAG, MEF2D, MET, METRNL, MGLL, MICAL2, MICALL2, MIDEAS, MKNK2, MLKL, MLPH, MMRN2, MNT, MOB2, MPG, MPRIP, MROH6, MRPL45, MSH5, MTAP, MTMR2, MUC2, MYC, MYEOV, MYH14, MYH9, MYL12B, MYO18A, MYOF, MYOM3, MYRF, NBR1, NCOR2, NECTIN2, NEDD4L, NEDD9, NENF, NFE2L3, NHERF1, NHERF2, NHSL3, NIBAN2, NIFK, NOL4L, NOTCH1, NR1D1, NR2F2, NR4A1, NR4A2, NRARP, NSMCE2, NTHL1, NTSR1, P2RY2, P4HB, PACSIN2, PADI1, PAK4, PAQR5, PARD6B, PARP4, PAX7, PCBP1, PCDH1, PCGF2, PDXK, PEDS1, PER2, PGCKA1, PHF19, PHLDA1, PHLDA2, PHLDB1, PIK3C2B, PIM3, PITPNC1, PITRM1, PLAAT2, PLAUR, PLCD3, PLEC, PLEKHA7, PLEKHG3, PLEKHG6, PLEKHH3, PLK2, PLXNB2, PMEPA1, PNRC2, PODXL, POLD4, POU2AF1, POU5F1B, PPFIBP2, PPP1CB, PPP1R13L, PPP1R15A, PRKCE, PRKCG, PRKD2, PRMT2IP, PROC, PROSER2, PRR15, PRR15L, PRR5L, PRSS22, PRSS3, PRSS8, PRXL2B, PSMG1, PTK6, PTMA, PTPN1, PTPRF, PTPRH, PTPRJ, PTPRK, PTTG2, PVR, PWWP2B, PXDN, PXN, PYGB, RAB11A, RAB20, RAB3IP, RAB4A, RACK1, RAI1, RALGDS, RAP1GAP, RAPGEF3, RARA, RARG, RASA3, RASSF10, RBCK1, RBM38, REPIN1, RFC3, RFLNA, RGL2, RGS3, RHOU, RHPN2, RIC8A, RIN2, RINL, RND3, RNF139, RNF43, RNPEPL1, ROCK2, RPS16, RRAS, RSPH1, RTL10, RXRA, S100A10, S100A11, S100A2, S100A6, S100P, SAMD12, SAP25, SAP30BP, SCNN1A, SDC1, SDC4, SDCBP2, SELENOW, SEMA4B, SEPTIN9, SERTAD1, SFXN3, SGSM3, SH2D6, SH3BGRL3, SH3BP2, SH3BP4, SHB, SHC1, SHH, SIGIRR, SIK1, SINHCAF, SLC12A7, SLC16A3, SLC1A5, SLC22A23, SLC25A10, SLC25A45, SLC2A1, SLC37A1, SLC45A1, SLC45A4, SLC4A2, SLC6A6, SLC75A1, SLC7A5, SLC9A8, SMAD3, SMAD6, SMAD7, SMG9, SMPD3, SNTB1, SOCS6, SORL1, SOWAHB, SOWAHC, SOX13, SPATA13, SPATA2, SPEN, SPHK2, SPINT1, SPINT2, SPIRE2, SPNS2, SPRED2, SPRY4, SPTBN1, SRC, SREBF1, SRSF10, SSPN, ST14, ST3GAL1, ST3GAL4, STARD10, STK24, STK39, STK40, STPG4, STRA6, SULF2, SULT2B1, SUN1, SUSD1, SYBU, SYPL1, SYT8, TACR2, TAGLN, TAGLN2, TBC1D16, TBL1XR1, TCAP, TCF7L2, TEAD1, TEX44, TFEB, TGIF1, TGM2, THEM4, THRA, TINAGL1, TK2, TM4SF1, TM4SF4, TMBIM1, TMC5, TMEM139, TMEM141, TMEM150B, TMEM187, TMEM45B, TMSB10, TNFRSF12A, TNK2, TNRC18, TNS3, TOB1, TPCN1, TPM1, TPM4, TPO, TPPP, TPPP3, TRAF4, TRAF7, TRAK1, TRAPPC9, TRIB1, TRIB3, TRIM29, TRIM31, TRIP13, TRNP1, TRPM1, TSEN2, TSKU, TSPAN1, TXN2, UACA, UBAC2, UBC, UCP2, UNC13D, USP12, USP3, UVSSA, VASP, VDAC1, VEGFA, VIPR1, VPS37B, VWA1, WBP4, WEE1, WNK2, WWC1, XIAP, YWHAG, ZBTB7A, ZBTB7B, ZBTB7C, ZC3H12A, ZC3H4, ZFP36, ZFP36L2, ZHX2, ZMIZ1, ZMYND8, ZNF217, ZNF552, ZNF592, ZNF628, ZNF710, ZNF750, ZNF778

Column: aging-16-205906-s003.pdf-0-Unnamed_0
Genes (34): ABLIM3, ACSL5, ADORA2B, ANGPT2, BTBD19, CEBPA, CYP2S1, DCBLD2, ETFB, ETS2, FUT4, GADD45B, GATA6, GJC1, HNF1B, ITGB1, JUNB, LZTS2, NXN, PLEC, PPFIBP2, PRR15, PRR15L, PSMG1, RASA3, REPIN1, RHPN2, S100A11, SLC25A10, SPATA2, SPRY4, SYBU, WWTR1, ZNF552
